Paper: PMC10991058
Source: Rummagene, which extracts columns of genes from supplementary tables. Genes are given as human symbols even where the study used another organism, and not in the table's order.

Column: 18_2024_Article_5201.nxml-Table_4-Gene_names
Genes (18): HLA-C, PLXDC2, HLA-A, MRC1, PECAM1, IGF2R, BSG, ANPEP, ICAM1, ALCAM, PLD3, APLP2, LRP1, NRP1, SIRPA, FCGR3A, TFRC, HFE

Column: 18_2024_5201_MOESM5_ESM.xlsx-1_PBMC_LPSPMA-Unnamed_2
Genes (404): GNS, SOD1, TPM3, GSR, FABP5, LRRFIP1, RPL35, SH3BGRL3, LSP1, HLA-DRB5, UGP2, STAT1, YWHAZ, KARS1, FLNA, IGF2R, FBP1, VAT1, ADH5, MTHFD1, CHI3L1, CD9, GAA, CTSC, ARPC1B, CLIC4, DDB1, RPS3, IQGAP1, CCT5, CALR, NPEPPS, IFI30, MAPK1, BCAP31, PECAM1, VPS35, ITGAX, S100B, GM2A, PEBP1, DPYSL2, RPLP2, TFRC, P4HB, RPS3A, NIBAN1, SERPINB1, ACAP1, GSN, TMSB4X, PSMA3, PKM, CAPG, IFIT3, CTSZ, FKBP1A, PGLS, HSPA4, DPP3, PSAT1, ESD, YWHAE, CTSD, LDHB, ANPEP, ATP5F1A, TXNRD1, FTH1, MAN2B1, IDH1, FGL2, EVL, HSP90AA1, MYDGF, S100A9, CYCS, BID, CLU, YWHAQ, SH3BGRL, ICAM1, AKR1A1, ALDH1A2, HEXB, CFL1, PAFAH1B1, HSPB1, AKR1B1, DPP7, MX1, EEF1D, TPT1, GMFG, NAGK, PLEKHO2, PSAP, HK3, CST3, RPL7A, HNRNPA2B1, RPL18, SHPK, EEF2, SLC3A2, PSMB7, S100A4, CAPZB, GFUS, PLEC, PRDX1, CRABP2, PSMA1, LTA4H, PSMB1, PSMD1, STOM, LGALS1, HSPD1, ARHGDIB, LRP1, IL18, EFHD2, FN1, ANXA11, PSMA2, ACTR3, PGK1, PSMB10, ZYX, CNDP2, PABPC1, TBCA, COPA, EPRS1, LASP1, ACSL1, ACO1, COPB2, PRKCSH, TSPAN14, MAT2A, TCP1, RAB7A, EEF1G, GDI1, NAMPT, TPI1, TWF2, RPL6, GLOD4, FERMT3, RPL7, MYH9, PDCD6IP, ASAH1, ACTN4, YWHAB, CAT, RPS4X, ENO1, RPL3, S100A11, BLVRA, CCT8, MSN, RPS8, RRBP1, FABP3, GDI2, GCLC, YWHAH, CTSS, CORO1A, G6PD, APEH, GSTO1, FDPS, PSMA4, GRB2, H4C1, GYG1, CSTB, NUCB1, RNPEP, ACP5, CORO1B, RPSA, S100A8, SPP1, MVP, GOT1, ARHGDIA, RAD23B, B2M, TGM2, LGALS3, PDIA3, PDIA4, DNASE2, PPP2R1A, APOL2, MYO1F, BASP1, CD14, WARS1, HSPA5, PRKAR1A, SIRPA, LDHA, LAP3, EIF4A1, NUCLEOLIN, GNG5, CA2, NME1, PSMB6, FSCN1, FH, HLA-DRA, LMNA, NIBAN2, CHIT1, KYNU, YWHAG, COTL1, CPM, PSMA7, RNH1, GLRX, LGALS3BP, PTPRC, HSPE1, DSC1, ARPC5, HSPH1, SRC, AHNAK, DYNC1H1, GOT2, ACO2, CD44, ATOX1, PRDX2, ACTN1, YBX1, C1QC, UBA1, TPM4, CTSH, ALDH2, LYZ, VASP, SERPINB6, CPPED1, PSMB4, MDH1, KPNB1, MNDA, HINT1, PSMC2, AHCY, TNFAIP2, RPL34, PPP1R18, NPC2, PTPN6, PSMA6, CBR1, TF, LCP1, ATP6V1E1, ALDH9A1, PSME1, A2M, SERPINA1, HFE, PLIN3, PNP, PSMA5, EZR, USO1, PTMA, HLA-C, GPI, ITGB2, S100A6, MMP9, RAN, ATP1A1, TALDO1, GALM, GNB1, FASN, RPL13, RPS9, TKT, ACLY, CALML5, GSTP1, STXBP2, ATP6V1A, PPIA, ALDOA, GBP1, LAMP1, PDXK, TMSB10, VPS29, GSS, GGCT, RPS18, GNAI2, ELOB, PGM2, PLXDC2, MDH2, APOE, BSG, NPM1, PLD3, VCP, TYMP, TLN1, TXN, RDX, APLP2, PEPD, HCLS1, ITGAM, CCT3, SPARC, TXNDC17, ANXA1, VIM, HSP90AB1, ARPC4, GAPDH, ACTR2, HDGF, BLVRB, PSMB8, ANXA4, HSP90B1, PPIB, CTSB, ANP32A, SRGN, CAPZA1, ARPC3, PSMD11, RPL31, HSPA9, HNRNPK, NRP1, WDR1, KCTD12, CLTC, MYL6, CES1, TAGLN2, LILRA3, ANXA5, MRC1, ATIC, ALCAM, PSME2, CSTA, HSPA8, HAGH, RPS25, RPL28, ACTG1, ME1, FTL, DSP, EIF3I, ARPC2, PTGDS, SOD2, APEX1, PFN1, TPP1, CYBB, JUP, CYRIB, GLIPR2, STIP1, CLIC1, PSMB2, DBI, RPS16, PGD, CAP1, VCL, IDH2, SND1, PSMB3, PARK7, CORO1C, HLA-A, ATP6V1B2, IL1RN, CALU

Column: 18_2024_5201_MOESM5_ESM.xlsx-2_IR2KDvsCT_PBMC-Unnamed_2
Genes (422): TF, ACO2, PGLS, IFI30, MDH2, USO1, SSB, RPS11, ENO1, PSMD1, MIF, APEH, PLXDC2, ATP6V1B2, PA2G4, RPS18, ACLY, HSPA4, IL18, UGP2, EEF1D, S100A4, LRP1, SPINT1, COPB2, TWF2, CTSC, MDH1, SERPINB1, IGF2R, ACTN4, PSMA1, UBA1, HEXB, ALDH9A1, TMSB10, GOT1, PPP1R18, HNRNPA2B1, CYRIB, HLA-C, FSCN1, CALML5, RRBP1, ARPC5, NARS1, HLA-DRA, FLNB, PSMA7, A2M, IFIT3, TGM2, CORO1C, MMP9, MAPK1, H1-5, HSPH1, RPL7A, PLEC, GNG5, SERPINA1, WARS1, GCLC, RPL34, RPL18, ANXA5, RNH1, PSMB10, PSMB2, RPL31, YWHAH, YWHAG, TKT, PSMB3, FASN, DSP, GBP1, HNRNPK, SRGN, SND1, S100A11, LGALS3, STOM, PSMA2, ANXA11, DNASE2, NUCB1, ACE, TXN, TPP1, PPIB, CNDP2, GAPDH, CSTB, CPM, RPL3, HSP90AB1, CSF1, PRDX2, CCT5, MYO1F, RPS25, PLEKHO2, LGALS1, LASP1, GDI1, ICAM1, RPS9, DDB1, RNPEP, DPYSL2, ATP6V1E1, CCT3, ANP32A, CAPG, SPP1, ATIC, EEF1G, PSMA6, FABP3, ASAH1, CYCS, ACTG1, TPI1, LMNA, CALU, BID, TXNRD1, ME1, ITGAX, PARK7, MYDGF, EPRS1, GSTO1, NAMPT, FH, VASP, VCL, CFL1, PRKAR1A, SOD2, S100A9, HSPA8, ACTR3, GDI2, NIBAN1, GNAI2, ARHGDIB, ZYX, HDGF, LILRA3, CTSS, PRKCSH, PRDX1, TPM3, LYZ, PSMB4, HINT1, CRABP2, ITGAM, JUP, AHCY, CTSZ, RAB7A, ATP6V1A, LAMP1, ESD, RACK1, NPEPPS, PSMC2, HCLS1, SOD1, WDR1, TFRC, CBR1, MRC1, CLU, SRC, COTL1, ARPC4, RPS19, STAT1, MAP4, TXNDC17, HSPA5, ANPEP, DPP7, RPS3, FBP1, PDIA3, SERPINB6, S100A6, EML4, PTPRC, APOE, HAGH, H4C1, PSMD11, GMFG, AKR1A1, VAT1, PSMB6, HSPD1, ACSL1, PGD, CLTC, GSS, ACP5, HSPE1, PSME1, GYG1, G6PD, PABPC1, ACO1, GFUS, APLP2, BLVRA, VIM, ACTR2, RPS4X, FERMT3, EVL, CALR, ARPC1B, PDXK, NAGK, CA2, TYMP, YWHAQ, EZR, ARHGDIA, RPS12, YWHAE, PSMA3, YBX1, CST3, PTMA, RPSA, CLIC4, MAT2A, MVP, GPI, CORO1B, ANXA1, PSME2, ARPC2, P4HB, BCAP31, SDC4, PDCD6IP, SH3BGRL3, NUCLEOLIN, LTA4H, GALM, RDX, PECAM1, KPNB1, PSMA4, ANXA4, NRP2, NPM1, MX1, STIP1, FTL, PPP2R1A, HK3, CD44, NME1, CPPED1, TSPAN14, SH3BGRL, CAPZA1, CTSB, LCP1, FN1, ATP1A1, HSP90AA1, LDHB, EEF2, CTSD, RPL13, IDH1, IQGAP1, MYH9, GSTP1, AKR1B1, TAGLN2, PSMB8, HNRNPL, CORO1A, GLOD4, FLNA, GNS, SLC3A2, SPARC, MYL6, ALDH2, TBCA, CD9, BSG, GNB1, LSP1, FTH1, GLIPR2, DYNC1H1, S100A8, FDPS, LAP3, CHIT1, TMSB4X, S100B, YWHAZ, RPLP2, CHI3L1, PNP, CYBB, PSMA5, CCT8, ATP5F1A, VCP, DSC1, RPL7, PSMB1, OTUB1, COPA, PSAP, CD14, HSP90B1, PLBD1, CAP1, HSPB1, TNFAIP2, PLIN3, RPL35, TCP1, PDIA4, H6PD, TPT1, B2M, NPC2, ALDH1A2, PPP1CA, CAND1, SAMHD1, GSN, GGCT, GSR, ALDOA, SHPK, RAN, MTHFD1, PEPD, PKM, BLVRB, RAD23B, FABP5, PSAT1, VPS35, SIRPA, C1QC, MSN, PACSIN2, NIBAN2, LRRFIP1, GM2A, BASP1, PTGDS, CAPZB, HFE, RPS8, PGK1, HLA-A, AHNAK, SDC2, TLN1, MAN2B1, YWHAB, PEBP1, ADH5, GLRX, HLA-DRB5, CSTA, HEXA, MNDA, FGL2, TPM4, EIF4A1, HSPA9, NRP1, CAT, ALCAM, DBI, IL1RN, EFHD2, ITGB2, RPS7, SGSH, CLIC1, PFN1, GRB2, PTPN6, GAA, FKBP1A, PGM2, ACTN1, TALDO1, PPIA, PLD3, RPS3A, CTSH, GPC4, PSMB7, LDHA, APEX1, STXBP2, DPP3, CES1, ARPC3, KYNU, APOL2, LGALS3BP, RPL6

Column: 18_2024_5201_MOESM5_ESM.xlsx-3_LPS_THP1vsJG23-Unnamed_2; 18_2024_5201_MOESM6_ESM.xlsx-JC26_treated_THP-1_vs_CTs-Unnamed_2
Genes (324): AREG, GNS, IGFBP3, SRGN, PSMB1, CTSB, CCL3L1, CLIC1, ALDOA, ARPC3, TLN1, HNRNPK, IQGAP1, PFAS, DUT, TXN, ILF3, PA2G4, S100A9, STC1, ERH, CLIC4, ACLY, ICAM5, GLO1, PPIB, TMSB4X, RPS12, ARSA, IGF2R, HSPA5, PRDX1, HNRNPC, HSP90AA1, SERPINI1, COL6A1, LGALS3BP, PSMB6, EEF1D, APOE, ARHGDIB, TXNDC17, EEF1B2, FUCA2, CD44, CTSD, HSPA4, AGRN, TBCA, DPP7, ACTN4, IL1B, NPC2, PAFAH1B1, NAMPT, ALDOC, PSMA5, IL11, VCL, APLP2, CTSC, AK2, BMP1, CAND1, EIF3B, CAPZB, FSCN1, ISG15, SOD2, PSAP, HMGA1, ANXA5, SOD1, COTL1, PRDX2, XRCC6, PRKCSH, MX1, HSP90B1, APEH, GRN, HSPH1, PSMA7, CCT8, CCL3, VIM, HNRNPU, DAG1, YWHAZ, FABP5, LPL, PSAT1, IFI30, LDHA, GLOD4, MYH9, ACTG1, TALDO1, GLB1, PPIA, PLOD3, HSPA8, CAP1, PSMA3, LAP3, EZR, VASP, XRCC5, EMILIN2, PTMA, CCT3, ACTR2, HDGF, YWHAB, BASP1, CALR, CCT2, RPLP1, EEF2, UBE2N, HLA-A, A2M, ENO1, HNRNPD, C3, TPT1, PTGDS, LIF, HSPE1, ANP32B, MIF, GSTP1, ABRACL, PDIA3, NUTF2, PPP2R1A, NPM1, EIF3A, PRDX3, PGD, PDIA4, LCP1, MMP9, QSOX1, CCT6A, GSN, PSMB2, INHBA, CSTB, CCL1, YWHAE, PSMA1, IDH1, RBP4, ARPC2, TXNRD1, PRMT1, PLAU, PPIH, TGFBI, MET, HEXA, LMNB1, SEMA7A, TNF, PLAUR, PPIF, CAPZA1, SYNCRIP, P4HB, SH3BGRL3, PDGFA, RAD23A, AXL, TCP1, YWHAG, NID1, GDI2, AHCY, APEX1, TARS1, LDHB, S100A8, GLA, DBI, CFL1, YWHAQ, PABPC1, HSP90AB1, HSPB1, HLA-C, MINPP1, FDPS, SFPQ, MYL6, CLSTN1, DOCK7, HEXB, CCL5, PARK7, CAPG, CAT, CD109, NUCLEOLIN, EIF2S1, CTPS1, QPRT, CCT7, HSPD1, TNFAIP6, TKT, NAP1L1, CHI3L1, MAN2B1, GAPDH, NUDC, CORO1C, ANPEP, ARHGDIA, ECM1, HARS1, CPQ, CST3, STIP1, CCT5, CA2, PSMA4, GABRR1, VEGFA, CD14, TAGLN2, TPP1, CXCL3, THBS1, CORO1A, CTSH, XPO1, COL6A2, CTSS, IL1RN, MSN, CSF1R, RNASET2, CDC37, PRDX6, PEBP1, GDF15, APP, SUB1, DCD, PGK1, PINLYP, IGSF8, GPI, ACTR3, LGALS1, PSMA6, ALCAM, CLEC11A, PLOD1, SDF4, FAM20C, CXCL8, PDCD6IP, METRNL, HMGB2, NASP, HSPA13, TIMP1, ACTB, MMP7, FN1, HPRT1, PNP, CFD, SERPINF1, PPT1, PFN1, ILF2, PGM2, MDH2, ICAM1, FASN, CCT4, H4C1, MMP1, CXCL1, NRP1, EEF1G, RPLP2, CLTC, B2M, UBA1, MDH1, S100A4, PKM, S100A11, RPSA, TPM4, HNRNPA2B1, PSME2, PECAM1, PTBP1, GRB2, VCP, CTSZ, PDIA6, TPI1, WDR1, S100A6, DDB1, RACK1, GSTO1, ANP32A, NUCB1, ITGB2, CTSL, CYRIB, PSME1, KPNB1, ANXA1, LMNA, ACTN1, GNLY
